Source: Rummagene, which extracts columns of genes from supplementary tables. Genes are given as human symbols even where the study used another organism, and not in the table's order.

Genes (24): ADM2 AKAP12 ATG16L2 CLIC6 FUT2 GSTM5 HK3 KCNK3 KIF20A LAD1 LGSN MAFF MAP3K12 MEFV MUC5B MYO7B NKD1 NPR1 PER1 SCUBE1 SGPP2 SPATA13 TNS4 TRAPPC5
Column: fonc-11-726742.nxml--Genes
Caption: by log rank test and univariate Cox proportional hazards regression. Results are presented in **Table 1**  Kaplan-Meier analysis of 24 key genesTNS4KIF20AKCNK3CLIC6MUC5BATG16L2LAD1MAFFSPATA13ADM2NKD1HK3MAP3K12SCUBE1GSTM5PER1MYO7BAKAP12MEFVTRAPPC5SGPP2LGSNNPR1FUT2

Paper: PMC8602086
